Paper: PMC6016872
Source: Rummagene, which extracts columns of genes from supplementary tables. Genes are given as human symbols even where the study used another organism, and not in the table's order.

Column: 10020_2018_Article_4.nxml--Hsa21_Genes_involved_in_Mitochondrial_function
Caption: A comprehensive meta-analysis from 45 DS gene expression studies (Vilardell et al. 20**1**)  List of genes mapping to Hsa21 functionally associated to the mitochondrial abnormalities in DSNRIP1/RIP140SUMO3DYRK1ADSCR1/RCAN1SOD1APPCBSETS2ITSN1PREP1hsa-mir-155hsa-let-7c
Genes (8): SOD1 ETS2 APP ITSN1 CBS PKNOX1 SUMO3 DYRK1A
